Paper: PMC8110974
Gene lists read by software from the paper's tables and supplementary files (Rummagene). Names were converted to human gene symbols, whatever the organism studied; row order is not kept.

Column: 41598_2021_89224_MOESM5_ESM.xlsx-GTEXTCGA-GTEX_DE
Caption: data to identify and distinguish patterns across multiple dimensions (Table 1 and Supplementary Table **S1**)  Supplementary material 5
Genes (23): PRSS21 POLR2J2 SPINK2 ACSM1 GSTM1 SMN2 GSTT2 GSTT1 NPIPB15 F8A3 CCL4L1 SLC44A5 SPATC1L RGPD1 GSTM3 F8A1 NPIPA2 NPIPA3 WASHC2A PTPN20 CCL3L3 F8A2 CCDC144A

Column: 41598_2021_89224_MOESM5_ESM.xlsx-GTEXTCGA-TCGA_DE
Caption: data to identify and distinguish patterns across multiple dimensions (Table 1 and Supplementary Table **S1**)  Supplementary material 5
Genes (32): ARHGAP40 F8A1 MYH11 PNMA6A EIF1AY FMO2 TNNI3 STON1-GTF2A1L EPHA3 SFTPA1 CRYBB2 DDX3Y WASHC2A GSTM1 KRT23 KDM5D GABRB3 F8A2 PLA2G2A PRSS21 RPS4Y1 ADH1B CST2 CTSE B4GALNT4 MRC1 F8A3 CCL3L3 SFTPB NPIPB15 TUBB8 C7

Column: 41598_2021_89224_MOESM5_ESM.xlsx-GTEXTCGA-intersect
Caption: data to identify and distinguish patterns across multiple dimensions (Table 1 and Supplementary Table **S1**)  Supplementary material 5
Genes (8): F8A2 GSTM1 WASHC2A PRSS21 F8A3 F8A1 NPIPB15 CCL3L3

Column: 41598_2021_89224_MOESM5_ESM.xlsx-GTEXTCGA-union
Caption: data to identify and distinguish patterns across multiple dimensions (Table 1 and Supplementary Table **S1**)  Supplementary material 5
Genes (47): EPHA3 GABRB3 CCL3L3 F8A1 SPINK2 SMN2 CST2 NPIPB15 SFTPA1 POLR2J2 TUBB8 GSTT2 GSTT1 STON1-GTF2A1L SFTPB CCDC144A EIF1AY DDX3Y RPS4Y1 CTSE F8A3 PRSS21 RGPD1 GSTM1 PNMA6A TNNI3 MYH11 MRC1 KRT23 GSTM3 B4GALNT4 C7 NPIPA2 CRYBB2 NPIPA3 SLC44A5 PLA2G2A F8A2 ACSM1 FMO2 KDM5D SPATC1L ADH1B WASHC2A PTPN20 CCL4L1 ARHGAP40
